Gene lists read by software from the paper's tables and supplementary files (Rummagene). Names were converted to human gene symbols, whatever the organism studied; row order is not kept.

Genes (301): HINFP ENO1 MAPK1 CENPH BUB1 PGK1 SMC3 EIF3B DDX1 POLD3 USP16 CDK1 CDK9 HJURP FEN1 MYBL2 BTAF1 KDM4A XPO1 MYC NEDD8 CDYL CTCF SNAPC4 ACTR5 KAT8 RBBP4 RAD51D EPC2 FBXW7 RIOK2 PHF23 SMC2 PPP2R5B PRPF8 TRA2B KDM6A CLP1 MAP3K11 DHODH OIP5 SEPHS1 HMGCR PRMT8 RFC4 TRPM7 FASTKD5 NF1 UHRF2 TNK1 NRBP1 OXSR1 G6PD CENPL WDR83 ORC1 ACTL6A PSMA3 PCNA RNMT RFC2 USP9X ERCC2 GTF2H1 NAA10 DOLK U2AF2 ALG1 MRPS31 NADK SCMH1 POLR2D GAPDH POLD2 SUPT5H REXO1 NUAK1 TGFBR3 NEK8 RUVBL1 EIF3F NCOR2 SMAD3 PIK3C3 THAP11 ING3 POLR2I SQLE HIRA UBA52 IKZF1 HAUS7 COPS8 UBE2T RPA3 PSMA1 ETV4 YEATS4 GTF3C4 POLR3D HNRNPU ACACA RUVBL2 RAD1 PHB1 METTL3 CCT7 PTPN11 TAF3 HEATR1 TAF10 PRPF31 NOL9 CSNK2A2 EIF3G DUT AURKA ZZZ3 SNRNP200 CENPM DHFR CCNB1 PHF5A PDSS2 PSMB3 UBE2N NCAPH CACNA1F NCAPG WEE1 CBL MIS18BP1 COPA CCT6A KDM5A NPR3 RBMX GPI PFKP PTEN CSTF2T POLA2 GLRA2 MVK APC MNAT1 TLK2 CKS1B PSMB7 POLR2C KPNB1 UQCR10 PMVK TUBD1 RNF8 SRSF2 EGFR PIK3CG NIPBL ATP1A1 WDR82 PGD GNA11 GNAS CIT HUS1 POLA1 EIF1AX PWWP2B SOD1 MIS18A PI4KB PSTK WDR5 SMC4 PSMB5 CENPW SRC POLR2F CERT1 SCG2 RPTOR FOXA1 AXL RFC3 EYA3 INTS9 EWSR1 NAP1L5 PPARGC1A CD80 FDPS ULK3 CASR FASN UBE2I IP6K2 SLC25A1 CDC73 TAF4 VPS72 HK2 AURKB NR3C1 POLE AHCTF1 VKORC1 CENPN DPY30 NCAPG2 POLR2B LIN9 IRS2 ESPL1 RPA1 CSNK2B ATM MAPK14 RBM14 SOS2 ETF1 BRD8 NDUFB10 VCP FANCI PAPSS2 E2F3 RAD9A DR1 SIRT6 PHF20 INSR COPS4 RAD51 EPS8L1 EIF3I PSMA6 HDAC3 NSMCE1 RAD21 ACLY XRCC6 RPA2 KAT5 RRM1 PLK4 RAD51C TRPM6 ERBB4 TOPBP1 CDK8 ATRX TBL1XR1 KCNH8 ATR JAK3 GUK1 CSNK2A1 PCBP1 CA12 POLR2L JUN UGCG PRMT5 ZNF217 SMC1A KDM1A NCAPD2 POLB POLR2H ARFRP1 TOP1 ACTR6 SEPHS2 GTF2H4 PKMYT1 CSNK1A1 PRMT7 CDC5L MAD2L2 PSMB2 IDH2 DYNC1H1 NME6 SP110 TYMS PSMA2 CS MVD POLD1 DDX46 XAB2 NUP98 STK31 INTS4 PSMC4 NDUFA9 PARP3 PPP2CA TEX14 MASTL
Column: MOL2-15-2026-s007.xlsx-Sheet1-Gene
Caption: into those causing dependency at mid‐ or late time points (Fig. S5A,B and Table **S3**)  Table S3. Essential genes in the D492 and D492M cells at indicated days post‐infection. Beta scores for each gene are provided at each time point in a cell line if that gene was essential in that cell line at any time point. Genes were defined as ‘essential’ if their beta score decreased by two or more standard deviations from the mean at an early (7 d), mid (21 d) or late (35 d) time point  Click here for additional data file

Genes (2381): HDGFL3 PALM2AKAP2 IRAK4 PLEKHA4 ERCC1 CKMT2 INSL5 NFKB2 MARK4 TDRD6 GNPNAT1 ALKBH3 DCLRE1A TSSK3 HORMAD2 FOLH1 SLC12A2 OXSR1 SMNDC1 BRWD3 RUVBL2 POLN WHR1 ARFRP1 ESPL1 GNE SMAD3 PLK2 NTRK2 PPP2R5E IP6K1 RAF1 HDAC7 KAT2A IRS2 DYRK1B ZBTB32 EMSY DAPK2 PIM3 PRMT8 SBK1 POLA1 YAP1 EED FASTKD5 H1-2 MAP2K1 POLK SETBP1 NOTCH2 POLR2E PDX1 XRCC1 IFNAR2 ALPG RPS6KB2 CDK11A BRDT POLD1 PRKCZ CSNK1A1 COASY PRPF38A PYGO2 PIP5K1A IL2RB HMG20B PRAG1 RIOX2 CHRM5 STAT3 KCNJ8 MAP3K1 ATXN7 GCGR NEK7 EIF2AK1 CLK1 PRKD3 BAHD1 PADI2 RYR1 ACVR1 RING1 TAOK3 PGR CBX7 CPNE3 ARID1A ETV5 F10 CHRM4 GABRA5 IDH3G BLTP3A RAD51 ASF1A CAMK1 LIG3 FASTKD2 LTK ACTA2 GRB2 MAP3K13 CDK14 CPA4 DGKZ WDR48 TRIM24 FASTKD3 LIFR IP6K3 HDGFL1 E2F3 COL1A1 NQO2 PRKCG CAMK2G SETD2 PRDM7 AANAT EIF3G MAPK11 MAPKAPK5 INSR EXOSC10 CDC37 KDM2A NOL9 CBL MED4 VEGFA FGF10 EPHA4 MINK1 CDK3 RAD51C SNCA VCP JAZF1 PPP2R1A EPS8 PDGFRA CDK10 CACNA1B PDGFRL LIPF CBX4 ABCB1 RPS6KL1 RBBP8 JUN BAZ1A CHEK2 H1-10 NOS3 AK8 IL4I1 LOXL2 BCHE CACNA1G NEIL2 VDR PTGER2 NCOR1 COL3A1 RAD21 KIDINS220 FN3K MDM4 NAA30 FBH1 POLE3 DMAP1 RXRG DAPK3 DDC KCNH1 PTGIS SPHK1 PARP3 VPS72 CCT6A RIPK4 NFE2L3 GRK2 STAT6 HYAL1 NAP1L4 ADK ALPK1 WRNIP1 FGF3 MLLT3 YEATS4 RBMX MAPK9 RECQL CASR DYRK2 ASXL1 STPG4 RAD23B CBX2 XYLB PYROXD2 GRIK2 SETD1A RXRB COPS6 MPHOSPH8 PMS1 ELF3 MED12 PGD TH SRRM2 KMT5B IFNA4 MBD5 MYC MAP3K5 TRIB1 MGMT CSF2RA OPRD1 SMARCAL1 KDM1A NCAPD2 GATA3 SMAD4 BMPR1B ORC1 PRKCB ADRA2C ALKBH1 GLRA2 ADPGK STK32C EEF2K KDM4B ZAP70 GSK3A INTS9 PCGF2 ACVR2A HRH4 KAT2B PNMA8A CDKL5 SMARCD2 TGFBR1 ART1 SMAD6 MYO3A GABRB3 TYMS TALDO1 ABCC1 EPC2 FOXA2 KCNH3 POLA2 CDYL2 CEBPA FCER1G SERPINC1 XPA SP110 RAD50 CAMK1D CTBP2 MAP4K3 PRKG1 NEK11 CIC PHF23 MCRS1 PRPF31 CA12 MARK2 RB1 BMP2K GNA11 ETV3 DDB1 BDH1 RBBP6 MYSM1 CENPM KHK DCAKD PDK1 SRPK3 TADA2A CCL8 KDM3A PCNA BTG2 KCNQ1 PDE7A NME2 FXR2 ENO1 GSR AMHR2 CNKSR1 SMC1B PPP4C NAGK SCYL3 APTX H1-0 STYK1 STK10 PRKCI RARG TREX2 PNCK ZBTB16 GATA1 REST EPHB1 HTR7 PSMC4 GAA PKLR PASK DVL2 POLD2 PDGFRB SIRT7 KDM5B GKAP1 UCK2 GABBR1 SGMS2 CALM1 RPS6KA1 KDM5C SETD7 CKB PRKAG3 PPIP5K1 XAGE2 F2 LDHB BMPR2 PHF13 PSMD2 PPIP5K2 ALPK2 HLCS GATAD2B MAP3K3 PROZ PNKP GABRP SAT2 KDM6A MGAM NPR1 RIOK2 DGKH HDAC8 JMJD4 BRINP3 NPR3 PRPF8 ATP4B SMYD5 CBX6 SCYL1 BLK PIK3R4 IL11RA NTRK3 PKM ERBB3 MAOB CHUK FGFR4 RERE PTGS2 PHRF1 MUC1 CAMK2A EPHA1 OFD1 AVPR2 CCN5 PRKD1 MEF2B PHB1 PPARD ROR2 DLG1 AK7 SSTR1 MKNK1 PROS1 POLR3D JARID2 NME8 PHF8 TTBK1 ALOX5 VKORC1L1 DCLK2 ACTL6A NTHL1 DUT GABRG1 EIF2AK4 BRSK2 ACVRL1 MST1R GNA13 P2RY12 PGK2 ERCC6 GABRA6 NCOA2 SCN10A DHFR HTR2C NCAPG SLC12A4 TIE1 MERTK PHKA2 PHIP OTC NRG2 CDC5L PRKACA PHF11 EPHA10 MYO3B KATNA1 SMO HDGF RBP1 PGK1 DDX46 MTNR1A CXXC1 PRDM11 NME1 STKLD1 TAB2 TNFAIP3 EIF2AK2 FASN ALDH2 FTSJ3 ETNK2 INSRR STRAP PLRG1 CCKBR MARK1 ARID4A KCNH2 EPHA6 KAT8 FASTKD1 CDK1 LRGUK ADRA1B GRIN3B SNU13 NUP205 ADORA1 GUCY2F ITPK1 PRKAB1 CHRAC1 AVEN PHF2 YES1 SNAP25 NUP98 STK4 CLP1 CHEK1 DYRK4 MYT1 GLI2 FGF19 TAF6 SUDS3 MSL3 MPP2 SMUG1 CDK20 PLA2G4A GLRA1 MEN1 IGF2R BCORL1 CDC42BPB CASS4 FANCF ARAF UBAP2L LIAS RAD52 DNMT1 F9 MBD3L1 HAUS7 CDK12 ATP5F1D FBP2 MAGI1 CYP2A13 ING3 TRIM16 ERG SOD1 HDAC10 CLTC POU5F1 DLG3 ELP1 GFI1B MAP3K6 TCF3 TAF9 TSC2 CHRM3 NTRK1 TRPM6 CCR5 H2BC5 EPGN ATP23 CACNB4 MBD3L2 ITPKA HK3 SLC26A3 SMAD7 AKT3 IFNGR1 TBL1XR1 CDK15 RPA2 LRRK2 CSTF2T PARP8 ERCC5 NCAPH CCL3 POLQ SMC1A PIK3C3 CD1A APC FOXM1 GALK1 PTGFR FCSK TSSK4 CSNK1E HRH1 EYA2 RNMT ING2 CCNB1 NEK5 CHKB SMYD4 PIP5K1C IRAK2 SMARCA2 SHC1 FGF6 PDE4A NCAPG2 FANCG VKORC1 NUP50 UBE2I CCN6 MAP3K7 WRN ACE PACSIN2 SIK3 PHKB ITGA4 CD34 RECQL5 EPOR DYRK3 SSTR5 STK38L EPC1 CHKA TDP1 H3-5 THRB JMJD6 MSH6 SLC12A5 NUDT21 FBP1 GRK5 SUPT7L ACTR8 PTGER4 BRPF1 HSP90AA1 HYKK MAP3K10 ARID3B TCEAL1 TEX14 PML BDKRB2 FLT1 ERCC8 UGT1A1 SYT2 SMC4 SCG2 IDH3A PRKD2 MAPK8 ZNF584 HSF4 TAF5 NEK10 RIPK3 JADE1 PLK3 SALL1 L3MBTL4 CHD1 NPC1L1 TEK CSF3R CYP2B6 PDK2 EIF3F STK16 UBE2B BCL2L2 RSF1 EPHB2 PAN3 POLR2A DTX2 SOX9 CAMK2D GRK7 WEE2 AURKB FOXL2 L3MBTL1 NPM1 THUMPD2 NCOA3 NEIL1 RCOR1 RPS6KA5 SMAD1 CDK13 GABRG3 BLM SOCS1 STAG1 CORO2A XRCC4 HCK SLC6A3 NME7 PPARGC1A ACVR1B TKT PHC3 HSP90B1 NABP2 MYLK MXRA5 ULK4 GABRA1 PPP2R1B FSHR KSR1 SPOP ESR2 CD80 H3-3A SLC2A5 PRKX ANP32E DACT3 MDC1 FGF4 HDAC6 PCBP1 BPTF L3MBTL3 PRDM12 CAND1 FES BMI1 HIPK3 CIT EYA3 ULK3 MLH3 HDAC5 NADK TGFA SCN2A NMT2 FBXW7 NAA10 RELN OXT PAPSS2 STAT1 ERBB2 RBBP7 NME6 NACA STK17A COPZ1 JADE3 TLR4 FBXO11 MAST1 ZSWIM4 FGF2 ING1 ENG SGMS1 MAU2 GTF3C2 CLK3 RPS6KA6 HIF1A GATAD2A U2AF1L4 IDNK GNRHR LRRK1 HAT1 KDM4C EIF2B4 PSMB3 OXTR PAK5 HIPK1 BRD3 MKNK2 POLR2G BAD CSF1R TLK1 POLH PRMT2 MST1 NRP2 CDC42BPG HSP90AB1 CBX1 PRKCE SS18 MTOR GRM6 IL2RA CHD2 MMP9 JMJD1C SGK1 ATP4A WT1 CKMT1B CDKN2D EDNRB SFMBT2 HMGA2 DNAJC1 ST18 IP6K2 TTN EYA1 BMPR1A FANCA SLC16A1 SND1 PARP4 PRPS1 PGAM1 CREBBP CERKL DPF2 POLE2 WEE1 IL6R HDAC2 PANK3 MAPKAPK2 NIM1K IRAK1 NQO1 IDH3B MLKL GRK3 SYT4 SIRT1 SPI1 GK PIK3CA MVK MAPKAP1 CHD9 CACNG1 HR NSD2 GHR MBIP GLYR1 NMRK2 SIRT2 EFNA4 CNR1 SMARCA4 BRD9 MAPK15 FYN NCOR2 NCOA6 FOXA1 DOT1L RNASEL CDKL1 ESRRB STK25 NUP133 PARP9 SIRT3 TARBP1 GUCY2C FEN1 ROCK2 FANCB FAM20C EDNRA CACNA1C AURKA MYCN FAM171B TRRAP H2AX RPS6KC1 POLR2B SCN11A TET1 LMTK2 TNNC1 LTBP1 RALB BTAF1 DVL1 EP300 CACNB2 STK31 CLK2 HSD3B1 ILK CDC40 KLK1 HDAC11 SETD1B MAP4K1 IDH1 NCAPD3 SETDB1 HUNK TCF19 LMTK3 CHD3 GTF2H1 GRIN1 IKZF1 SCYL2 ARCN1 CCT7 SFMBT1 SMYD3 PRKACB SATB1 PAK1 KCNH5 FAAP100 EIF2AK3 BRSK1 FGF23 SQSTM1 MPP3 TTF2 PRDM1 LIN9 AEBP1 ALG13 COPB1 XDH COPS4 GTF2H2 DAXX NPM3 SPEG CALY PER2 KCNK2 PDE5A MET CDKN1A PCK2 CAMKK2 SCTR ZNF195 PCGF1 SCNN1A CDK18 ADRB1 ETV4 SGF29 CAMKV CDKL3 NEDD8 GABRA3 CAMKK1 SNAPC4 EPS8L1 IRS1 CACNA2D2 BRCC3 GGCX ANXA1 SAP30 PPP1R13L TRIM27 TRA2B FANCI PBRM1 MRM3 MBTD1 FPGT SET PRKCQ WDR82 GK2 POLR2F CSNK1A1L TDRD7 RHOA PDPK1 MAP3K2 CARM1 BARD1 BCL6 METTL3 DGKD EZH1 KRT73 TOPBP1 NOTCH1 NEK1 SGO1 TNIK BCKDK PRDM2 TENT4B ABL2 MMS19 REN PFKFB3 ERH HCAR3 DPY30 CA4 CHRM2 HDAC9 PTPN1 USP1 IPMK MAPK8IP1 TLK2 A1CF NRAS RFC5 CENPC NEK9 U2AF1 RNF20 ARID5A FER PPP3R2 PIM1 PMVK ASF1B TYW5 GADD45G CAMK2B MAOA PRSS23 PRPS1L1 CYP19A1 CACNA1F GUCY2D CEP43 SCMH1 SH3TC2 PTPN14 WNK3 FGFRL1 KCNH8 DYNC1I2 KEAP1 ETF1 ROS1 RFX5 PRKAA1 UGCG ZBTB7B PIK3R5 DGUOK BMX FOXD4L3 GABBR2 HTR4 CILK1 TCEA1 PRDM8 C5 MPL PRUNE1 HORMAD1 AKAP13 SETDB2 TRERF1 SLC25A1 TACR1 CHRNB2 NIPBL N4BP2 DAPK1 TBCK ZNF524 TSC1 UCHL5 RBBP5 ZNF546 PFKM FICD AVPR1B SNAI1 ACTR6 CSNK1G1 GFRA4 PPP2R5B MAPKAPK3 SGO2 GRIA1 AGTR1 ETNK1 PIK3IP1 HINFP KLF4 NUDT1 ESR1 NFRKB AR GSK3B FGF14 GTF2H4 RAD9A TNK2 PTGS1 ERCC4 OGA HMGB2 CENPL DRD3 STK35 CACNA1A FANCD2 SCNN1B SRD5A3 EPHA5 DR1 HTR6 TYRO3 DDX1 PSMA1 KLHL6 PHF5A PIK3C2A MEAF6 UHRF2 TLR7 SMARCC2 KDM2B SHPRH TGFBR2 ADA NMRK1 DTX3L TRPM8 COPA ACVR1C RAG1 YY1 RGN TAF7 CYP11B1 ITGB3BP GMPS SPHK2 PRKCD APEX1 EFNB3 CCT4 ART4 PRKAR2A CCL5 ZBTB2 SUMO1 EPHA3 SLC6A4 CHRNA4 FBXL19 B4GALT3 GAPDH SRMS EIF3I RFC3 TDRD3 PARP10 ALG1 MUSK TPH1 KCNMA1 RRM1 KIT MAP2K7 CENPU RBBP4 ADRB2 PGAM2 AK4 SIK1 FLT3 BTK GK5 SMARCA1 ATAD2B PIKFYVE RIOK3 CCND3 CCL2 MCM2 GLI1 RIPK2 PRDM6 EIF4EBP1 SPEF2 RNF40 NEK6 STK24 KDM1B MYLK2 IKBKB TOP1 ATF7IP ACACA RUVBL1 GLYCTK SOX17 ATXN3 CMPK2 PAK6 L3MBTL2 GTF2H3 SEPHS1 ATRX LBR JAK2 S1PR1 GID4 ITPKC EHMT1 SLC16A3 VAMP1 NPTXR NLK ROCK1 FH PACSIN1 MYLK3 SNAI2 TOP1MT HMGCR HEATR1 PSKH1 PIK3C2G POLB ABCC2 DEF8 DRD4 JAK1 TSHZ3 VHL UGT1A10 RPAIN NPFFR2 SI RAD23A ZNF217 VEZF1 EGR3 ASH2L IPPK MECOM GATA4 PTCH1 CD3E RAD18 ADSS2 PHF7 BRD1 PHF3 AAK1 MELK PHGDH SOS2 CHRM1 TK1 TP73 IL23A KCNA1 PHF21A PRKAR1B PLIN3 RELA GRIA2 CEACAM1 TAF12 GRIN2B KAT7 GABRQ AKAP9 RUNX1 HSD3B2 SUV39H1 PLAC1 PRDM16 PLK4 KDM3B KALRN PLAT SMARCAD1 FANCM PHF19 NANOG CSF2RB CDC7 TRIB3 IKBKG NOTCH4 MYO18A SMARCC1 PARP16 CNR2 SMG1 UVRAG TAF4 UBE2T SQLE CACNA1I MVD STAG3 BRWD1 CHRNA2 SCNN1G KMT2A CHD4 CDK8 CCND2 TK2 MSH5 LATS1 RALA VRK2 ATP1A1 RPIA SNRNP200 WDHD1 REL NUAK2 RIPK1 TRIM33 AK3 CEBPG CSNK1G2 CDK7 CIB1 MLLT6 ACLY RORA MAST3 FDPS LYVE1 TRPA1 HTR5A DGKA ACHE BRD8 GLS RNF2 PARP1 HJURP SUZ12 CLSPN GRIK1 ENC1 HIPK4 PAPSS1 MITF CDKN2C IFNA21 PIM2 PTEN NEIL3 CKM F5 ARL6IP4 SIK2 CDH1 COL2A1 SHPK PGA3 SMYD2 MIS18BP1 PIP4K2C MAP3K11 PPARA KMT2B HTR2A DHX32 NEK2 WASL NME4 JUP CCND1 PRDM10 GCKR SLC22A11 LSM11 PABPN1 CD22 AKNA TEC EEF1A2 PARP11 IGHMBP2 OIP5 STK3 TAF1L DTX1 ASPNAT SLC6A1 EPHA7 DNMT3A SMARCE1 ADRA2B NPRL2 APBB1 PYGO1 POLI WFDC5 PRMT1 AJUBA SATL1 ERCC6L PRKCH UBR2 STK39 EIF1AX TCEA2 RAMP3 TUBB1 ADRA2A ZMYND11 CLCN2 USP21 SLC16A4 MAPK3 CA1 ALKBH2 ITGB3 PTPRT PPARG SCN4A MPG CRKL CYP3A7 PI4K2A AK9 PTGER1 DDR1 MAK RPA3 PADI1 MAP3K8 GPI POLE TSSK6 CHRNA7 TCF20 CCKAR TNFSF11 CCNO MBD3 THRA TENT5C GAK PPP2R5D AKAP8 NEK4 DPP4 PEAK1 DIDO1 SMC3 COX6A1 GRIN2A PDK4 COQ8B CDK16 ROR1 MEA1 PADI3 DGKI PSMB1 RAD54L TESK1 PHF14 TGFBR3 MAPK4 PRDM9 PNLIP CDK5R1 RUNX1T1 RAD17 OGT KAT6A EPHA2 GLRA3 OSR1 RIOK1 CAMK4 AK5 CBFB UQCR10 MAP2K2 SGK2 PRPS2 SUV39H2 TAF2 MYOCD FANCL GATA2 PLAU HPN TERT TYK2 ERN2 TAF1 AK2 ZNF653 SETX HDAC1 WNK1 NRBP1 WFDC9 IL1A PANK2 HMGB1 PRKG2 KCNE1 TRPV3 PRMT7 SERPIND1 FGGY KDM4D SLC18A2 AKT1 POLR2J EPAS1 PSTK MAPK6 CHMP2A SIRT4 PARP2 SETMAR NT5E NFE2L2 CD79A GALR1 DDX18 PSMB2 CENPN KDM8 SRD5A1 MAP3K12 KDM4A ERCC6L2 COMT TNFRSF14 STK33 DSTYK PI4K2B MTA3 CNTLN STK40 VRK3 MAP3K19 POLR2I RET JMJD7 HGF UNG ACTL6B THNSL1 ITPKB XRCC5 ZCWPW1 SLK CD2 EIF3B TBX3 STAT5A MLH1 ESCO2 MT3 NAGS CARD11 PHF10 SETD3 PALB2 VAMP2 SMARCB1 CDKN2B JAKMIP2 CENPW USP3 MAST4 MAP2K5 ARRB1 TJP2 AIRE ING5 SDHA OLIG2 AHCTF1 KCNJ12 CSK GHRHR FAAP24 NFKB1 GUK1 ACTB PFKFB4 NME5 PRDM13 MS4A1 STK32B TTK PAH CENPH PARP12 RARRES1 LDHC DDX23 EWSR1 MAPK12 H3-3B MBD2 THAP12 HTR1B ABL1 RSL1D1 MOS ITGA2B DGKB PRKRA FANCC RPA4 TNF TBK1 HPD AMY2A TAF10 DVL3 MNAT1 GABRR2 PDE4C TERF2 MBD1 MAP4K2 DGKG BAP1 TAF8 GABRD CCT3 STRADB PHF21B HCFC1 PLK5 MFRP HPRT1 GPR31 TP53 ADCK2 JAK3 PIK3CG CENPO CCNE1 CBX5 ASH1L CDK2 AVP PRX ATRIP GABRG2 DCLK3 PSMA2 PWWP2B CHD6 SOX10 STK36 LIG1 MORF4L1 EFNA3 FLT4 PLG PDS5B TRPM7 DMPK PHKG2 CHAT AGK MRPS31 MYD88 CTBP1 EPHA8 BCL2A1 FASTKD4 IL1R1 ENO3 IL1R2 MIER1 NAA40 CSNK2A2 CDA EGFR MYLK4 NHEJ1 PSMA3 PDE4B WNK4 NEK3 RAI1 LMO1 KMT5C SNRK CYP2C19 UCKL1 TUBB2A KCNJ11 BCL2L1 CHD5 ERBB4 CSNK1D PSMB5 NSMCE1 AURKC CHRNA9 SMAD2 LCK TWIST1 ETV6 SLC29A1 NT5C2 DNMT3B GABRR1 ZBTB33 EIF4A2 TRIO NF2 TNP1 SLC2A1 BAZ2B CSNK1G3 PATZ1 SLC6A2 ATM MAP2K6 PKMYT1 ZMYND8 SIN3B BANF2 SIGMAR1 GABRB1 CACNA1H POLR2C TPO INTS4 PTGIR SLC12A1 CDK5 CACNA1D PAXIP1 NPR2 MBD4 HMGXB3 HSPE1 CACNB3 TERF2IP MAP3K9 DHX9 IQGAP2 IGF1R MECP2 PKN1 LIMK1 VEGFB CXCR4 PCYOX1 STK17B GATA6 CALM2 GATA5 PBK MRE11 GTF2I MME SPEN NUAK1 ULK1 GNAQ CD52 CAMK1G ERCC2 DRD2 SMYD1 FXYD2 TRIB2 DCLRE1B HTR1F GRK6 PTPN11 FOXP3 STAT2 HTR1D AK1 BAZ2A STAT4 PRMT6 EFEMP1 CDC73 INO80 LRP1B CDK4 YWHAZ TAF5L MATK STK38 ABCG2 RPS27A MLLT10 CCNA1 PRMT3 PFKP HIF1AN PMS2 RPS6KA3 PRDM14 PRKAA2 ERN1 SUFU PAF1 CAD PSMB7 GCK UBE2E1 FGR NOTCH3 HK1 GABRE TKFC VPS8 KDR SIRT6 PINK1 ANKK1 BAALC HASPIN TPK1 PRKAR2B RAD1 RPL5 XAB2 PDXK CERK HUWE1 ABAT USP22 NFKBIA TADA3 ATE1 MCL1 IMPDH1 PIP4K2B NRBP2 PRKAB2 RBM14 PAX8 FGFR1 HIRA CDKL2 OBSCN SRSF2 ARID2 GALK2 RAC1 CDC42 SUPT20H BCR NDUFB10 RARA AKAP1 BRPF3 PSMD1 COL1A2 ALK PHKG1 ESCO1 CASK POLR2K EPHB3 RP2 PRDM4 SERPINA6 RNF17 FAM20B PDSS2 KRAS RAD51D NUP93 HUS1 RFC4 PSMC1 MAPK14 LDB1 TSSK2 DMRT1 HRH2 TXNRD1 LYN XRCC3 KCNH4 MAGI3 MYT1L HTR2B PIP5K1B TSPO PPM1F UPF1 PRKACG PSKH2 BRCA2 TRDMT1 POLE4 EPHB6 ART5 HTR3A HDAC3 NPM2 REV1 EHMT2 PANK4 RPTOR RPS6KA4 PHF12 MAP2K4 SYK UCK1 BRD4 UHMK1 PHF20 XRCC2 IL12B PXK NR3C1 SF3B1 RFK ALYREF UBE2A INO80D ETV1 GLI3 MN1 PAK3 MASTL KNDC1 ITK CD86 INHBA PTK2 BLTP3B PRKAG1 GADD45A FGF1 SLC22A8 PRDM15 RDH8 UBA52 GABRB2 COPS8 PKIG ADORA2B ALDH18A1 CDK19 THAP11 CDK6 SRPK1 XRCC6 ALPK3 SRCAP OPRK1 TXK PIP4K2A ZEB1 PGM2L1 UBE2V2 MTNR1B CDK17 SOX2 TDG DPF3 PFKFB1 PAK2 CHAF1A ARID4B GRIN2D SRC HNRNPK CAB39 PPOX ADRA1D DHODH COQ8A EXO1 BUB1 LHCGR UBE2V1 FRK IZUMO2 CDYL TDRD9 HNRNPU LATS2 LDHA RNF8 GLP1R CDKN2A PTK2B APP OTUB1 PRKAG2 MTA1 TMPRSS2 ELANE SMC2 HLTF TET2 KICS2 BRD7 CYP11A1 HCAR2 CTCF INO80B BAZ1B PKDCC XIAP NR3C2 JADE2 PIK3C2B NBN VRK1 TP53BP1 SMOX AXL SETD5 TRIM28 MYBL2 AVPR1A STK26 NEDD9 BDP1 SP140 PPP2R5C PIK3CD PDIK1L BRAF LSM6 SP100 ADH1B TAF6L FANCE ADCK5 CENPI PDE10A PKN2 SRSF7 CELA3B PRDM5 MAD2L2 DCK DRD1 KAT5 IMPDH2 CERT1 SH3KBP1 TAOK2 TNNI3K PTK7 ZCCHC13 BRIP1 RAMP1 RAMP2 SRPK2 SCN5A POLR2H MORF4L2 PI4KA TUBD1 MTF2 PRKAR1A MYBL1 PIK3R3 CPT1A TSHR DPEP1 KDM5D PANK1 PRP4K TOP2A IL7R MUTYH CDK2AP1 REV3L IFNGR2 DGKQ CSNK2B IDH2 USP9X NME9 SLC16A7 TP53RK SIN3A HLX KAT6B FGFR3 LEF1 MDM2 ZKSCAN2 HK2 PI4KB INTS12 TSHZ2 SCML2 TSSK1B TBL1X DOLK PARP15 SCN1A LIG4 RBMXL2 ENY2 HMGA1 ACAT1 XPO1 TCF7L2 ARID5B PDK3 GTF2H5 SAP130 PARS2 MIS18A MMP2 ZSWIM2 FKBP1A ERCC3 MBD6 LMTK1 CACNA1S ING4 F8 DYRK1A ACVR2B BRD2 ADGRA2 TTBK2 ATP2C1 PSIP1 MARK3 CDC42BPA PER1 SMARCD1 TESK2 WDR83 RDM1 DGKE BCOR REXO1 NEK8 CRAMP1 MYCL GABRA2 OPRM1 GLYAT ZNF648 C1QA PKN3 ZNF703 NAP1L3 ZRANB3 MOB1B ITGAL ADH1A CKMT1A SOS1 DCLK1 CHRNA10 RPS6KA2 PLK1 SGK3 ASXL3 SLC2A3 CACNA2D1 DTYMK PARP14 ADORA2A RBKS SETD4 RCOR3 BCL2 SMAD9 SBK2 MMP3 DYNC1H1 KMT2C FN3KRP H3C2 STRADA MAPK1 EPHB4 PDE7B IFNAR1 PHKA1 NSD3 BHLHE23 PROC LIMK2 HDAC4 BEGAIN MC2R CTNNA1 DRD5 GRK4 APEX2 ARID1B MTA2 TNNT1 CYSLTR1 MPP1 NDUFA9 ELP3 G6PD NFX1 NF1 HKDC1 KPNB1 CD33 CA2 RIMS1 SCNN1D PAX5 DLG2 MSH2 RELB ACTR5 MYO1F POLR2L DDR2 PDE4D STK32A ADRA1A CSNK2A1 TGFB1 NME3 NAP1L5 SUPT3H MAP3K20 CENPB INO80C POLG ULK2 PRKCA PRMT5 G2E3 ZZZ3 PTH1R RPL22 CLCNKA RARB SLC2A2 FCER1A UBE2N HRAS PPP2R5A CS AKT2 PPP2CA SKP2 PFKL POLD4 PTGER3 CTNNB1 MAPK7 POLL IRAK3 RFC2 DDB2 RNF43 USP16 GTF3C4 CBX8 HELLS PIK3R1 CHD7 HTR1A ZHX1 OGG1 PADI4 KLK5 MUS81 PRPF3 RICTOR MYB TYW1 MLLT1 CDKN1B CKS1B RXRA PIK3CB TCF7 KCNJ1 KMT2D TNK1 CMPK1 GABRA4 RAD51AP1 TGFB2 POLR2D PFKFB2 TAF3 PIN1 GRIN3A EZH2 CDCP2 SIRT5 CHD8 POLD3 TRIP12 PHF1 BUB1B SRSF6 MAST2 HSPB8 RCOR2 CETN2 TCF7L1 YEATS2 CCNH KDM5A EP400 ART3 MAP2K3 RPA1 PIP5KL1 FGFR2 MAP3K4 MSH3 CD79B PAK4 STAG2 SETD6 ADCK1 CPT2 ATR IL2RG PHC1 POLM IKBKE PTPN4 SLC12A3 NAP1L2 NSD1 PTK6 GART DPF1 WDR5 CLK4 PDE6H IL1B GATAD1 CDKL4 PCK1 IRF4 GPS2 PDE3A KMT5A ATF7IP2 TAOK1 SHMT2 SLC22A12 RPS6KB1 CENPA FASTK BRCA1 ZNF335 PIK3R2 CACNB1 U2AF2 TERF1 STAT5B DCLRE1C CDK9 STK11 MAPK10 SUPT5H SMARCA5 SAT1 SEPHS2 RAD54B PHF6 H2AZ1 TCEAL8 CRIM1 NRP1 MAPK13 NCOA1 MOK SCN9A HNRNPC RAD51B PSMA6 MAP4K4 GNAS XPC
Column: MOL2-15-2026-s010.xlsx-Sheet1-gene; MOL2-15-2026-s002.xlsx-Sheet1-Gene
Caption: each barcoded sgRNA remaining at each time point was counted using next‐generation sequencing (Table **S1**)  Table S1. Sequencing counts for each sgRNA construct for each condition  Click here for additional data file

Paper: PMC8333781
